Source: Rummagene, which extracts columns of genes from supplementary tables. Genes are given as human symbols even where the study used another organism, and not in the table's order.

Genes (38): CCNE1, RUNX1, EPHA5, PTEN, MTOR, TP53, NSD3, NF1, STAT4, BCOR, RAD52, B4GALT3, KMT2C, FAT3, ARID2, MSH6, CHD4, KMT2D, NCOR1, DUSP6, KIAA1549, CCND2, FGFR3, MYC, RXRA, PALB2, IKBKB, NOTCH1, GATA3, NOTCH2, PTP4A3, HSP90AA1, FGF23, RB1, EGFR, MCL1, ARID1A, FGF6
Column: Table_3.DOCX-0-Unnamed_0
Caption: non-significantly enriching tendencies in non-BRCA carriers, including NOTCH2, B4GALT3, BCOR, WHSC1L1, NCOR1, and EPHA5 (**Supplementary Table 3**)  Comparison of somatic mutations between BRCA germline mutation carriers and non-carriers of triple-negative breast cancer (mutation frequency equal to or more than 4% in the whole cohort, p ≥ 0.05)  Click here for additional data file

Genes (10): FANCL, BRCA2, MRE11, ATRX, ATM, RAD52, BRCA1, BARD1, PALB2, CHEK1
Column: Table_4.DOCX-0-Unnamed_0
Caption: accompanying somatic HRR-mutant genes compared to 12 non-BRCA carriers (22.22%, 12/54) (p = 0.53, **Supplementary Table 4**)  Comparison of somatic mutant genes involved in the homologous recombination repair pathway between BRCA germline mutation carriers and non-carriers of triple-negative breast cancer (p ≥ 0.05)  Click here for additional data file

Genes (16): PTEN, B4GALT3, EPHA5, MCL1, MYC, NCOR1, BCOR, RB1, FAT3, IKBKB, PIK3CA, GATA3, PTP4A3, CCNE1, EPHA3, NSD3
Column: Table_6.DOCX-0-Factors; Table_5.DOCX-0-Factors
Caption: (p = 0.01), and TNM stage (p = 0.01) were associated with worse OS (**Supplementary Table 6**)  Univariate analysis of correlations between clinicopathological factors and genomic alterations and overall survival in non-BRCA carriers of triple-negative breast cancer  Click here for additional data file

Paper: PMC7662137
